Gene lists read by software from the paper's tables and supplementary files (Rummagene). Names were converted to human gene symbols, whatever the organism studied; row order is not kept.

Genes (174): ITGB8 HOXA10 WNT4 FSCN1 RPA1 PPM1D BRCA1 PREX2 ETS1 MCM10 ARF6 BCLAF1 IFNB1 ACVR2B SOCS2 DNMT3A NOB1 VPS51 NEDD9 SWAP70 NFATC1 ERCC3 CLINT1 SP7 IRS1 FYN TGFBR2 ALCAM SPTLC1 STAT1 HIF1A HMGA2 DHFR SENP1 MYO6 DDX17 NRG1 EPAS1 IL23R HDAC2 ILK BNIP3 MYOCD ITGA9 CDKN1B PLA2G4B SPTBN1 IL6 IRS2 CCND1 EIF4E SOX2 TGFB2 MTA1 DLG5 NID1 VEGFA KDM5B BRAF GPC4 RPS6KB1 LMNB2 RREB1 KLF5 MDM2 RB1 ITSN1 SET SERPINE1 SCN5A MIS12 CAMK1D TMOD3 CPEB4 CD40 SMAD3 ROBO2 SOX5 TRAPPC2B TNFSF13 CCN2 NRAS FLI1 CD28 MTDH E2F3 RAC1 ABCC1 ERG BMP1 SEPTIN10 TUG1 ITGAV ROCK1 DTL RACGAP1 CTNND1 BCL2 CDKN1A CHD1 BMI1 MUC1 CDH2 MSH3 ITGB1 CDK6 IGF1R CD47 DDX6 SSX2IP PPP3CA SMAD2 PAK4 ADAM17 MAD2L1 PARP8 GIT1 ESR1 CUL5 FZD7 PXN HRH1 WNK1 CDC7 HDAC11 PTPN13 SMARCB1 HBEGF NANOG JAG1 SOCS7 ATP1B1 MCM2 NAIP NRP1 RTKN RBX1 IL10 PKM CFTR YES1 DICER1 CBFB RHOA CD44 PIM1 SMO ANGPT2 PTPN12 HNF4G SP1 SOX4 MACC1 PRPF38A ERCC4 SRGAP1 DFFA KIF20B MYRF FXN TLN2 SOX9 CDK4 ITGB3 ADD3 POU5F1 PKLR ZEB2 H3-3A CAV1 XIAP MYC KLF4 MYO5A
Column: 12032_2021_1594_MOESM4_ESM.xlsx-Sheet1-Unnamed_1; 12032_2021_1594_MOESM4_ESM.xlsx-Sheet3-hsa-miR-145-5p; 12032_2021_1594_MOESM3_ESM.xlsx-004-multimir_target_results_Luc-Unnamed_3
Caption: Supplementary file4 (XLSX 17 kb)

Genes (174): SOX4 FSCN1 CDKN1B HMGA2 ETS1 EIF4E RB1 MYRF KDM5B CCND1 BMI1 ERG SMARCB1 CCN2 SMO ITGB3 IRS2 RBX1 ITGB1 FYN RREB1 NANOG RPS6KB1 FXN ERCC3 MYO5A TGFB2 MCM2 EPAS1 SOCS7 CDK6 SMAD2 ATP1B1 IRS1 ITSN1 NAIP PTPN13 TGFBR2 DHFR JAG1 RTKN VEGFA YES1 NRAS SOX9 E2F3 STAT1 CHD1 MDM2 HOXA10 SCN5A ERCC4 SP7 HDAC2 PARP8 BRCA1 NFATC1 SERPINE1 RPA1 FLI1 ALCAM LMNB2 HRH1 ANGPT2 NEDD9 ADD3 CPEB4 WNK1 PTPN12 PRPF38A HDAC11 RAC1 IL23R VPS51 PIM1 POU5F1 DTL DDX6 BRAF CD44 TLN2 SSX2IP CD40 PKM CAMK1D TAFAZZIN MIS12 MUC1 BCL2 ILK MTDH ITGA9 PREX2 IFNB1 H3-3A ESR1 CUL5 MSH3 SET BCLAF1 CD47 ARF6 MYO6 CLINT1 SENP1 GPC4 BNIP3 PAK4 ABCC1 MTA1 HIF1A SPTLC1 DDX17 CFTR DLG5 FZD7 CTNND1 NID1 SOX2 SEPTIN10 NRG1 BMP1 SPTBN1 SRGAP1 MCM10 MYC TMOD3 MAD2L1 IGF1R IL10 PXN PKLR HBEGF SOX5 HNF4G CDH2 SP1 ADAM17 DICER1 NOB1 RACGAP1 ACVR2B WNT4 CAV1 ROBO2 PPP3CA MYOCD CDK4 GIT1 KIF20B TNFSF13 MACC1 PPM1D XIAP IL6 KLF4 RHOA CD28 DNMT3A PLA2G4B ZEB2 CDKN1A CDC7 SMAD3 TRAPPC2B ITGB8 CBFB SOCS2 KLF5 DFFA ROCK1 NRP1 SWAP70 ITGAV
Column: 12032_2021_1594_MOESM3_ESM.xlsx-004-multimir_target_results_Luc-Unnamed_5
Caption: Supplementary file3 (XLSX 26 kb)

Paper: PMC8520510
